Paper: PMC12002820
Source: Rummagene, which extracts columns of genes from supplementary tables. Genes are given as human symbols even where the study used another organism, and not in the table's order.

Column: mmc2.xlsx-LCMSMS_Results_and_calculations-Gene_Symbol
Genes (650): A2M, AARS1, ABAT, ACAT1, ACO2, ACOT7, ACSS1, ACTB, ACTN1, ACTN4, ACTR1A, ACTR3, ADD1, ADD2, ADIRF, AGL, AGPAT1, AHSA1, AK5, AKAP12, AKR1A1, AKR1B1, ALDH2, ALDH4A1, ALDH6A1, ALDH7A1, ALDOA, AMER2, AMPH, ANK2, ANXA2, ANXA5, ANXA6, AP1B1, AP2A1, AP2A2, AP2S1, AP3D1, APMAP, APOE, APP, APPL1, AQP4, ARF3, ARHGDIA, ARHGEF2, ARL6IP5, ARPC2, ASAH1, ATL1, ATP1A1, ATP1A2, ATP1A3, ATP1B1, ATP1B2, ATP2A2, ATP2B1, ATP2B2, ATP2B4, ATP5F1A, ATP5F1B, ATP5F1C, ATP5MJ, ATP5MK, ATP5PD, ATP5PO, ATP6V0A1, ATP6V0C, ATP6V0D1, ATP6V1A, ATP6V1C1, ATP6V1D, ATP6V1E1, ATP6V1F, ATP6V1G2, ATP6V1H, BAG3, BASP1, BCAS1, BCL2L13, BIN1, BLVRB, BSCL2, BSG, BSN, C2CD2L, CA1, CA2, CACNA1B, CADM2, CADM3, CADPS, CALM2, CALR, CAMK1D, CAMK2A, CAMK2B, CAMK2D, CAMK2G, CANX, CAP1, CAPNS1, CAPZA2, CAPZB, CASKIN1, CBR1, CCK, CCT2, CCT5, CCT6A, CCT8, CD200, CD59, CD81, CD9, CDC37, CDC42, CDS1, CEND1, CEP41, CFL1, CHCHD4, CHCHD6, CHGA, CHL1, CIRBP, CISD1, CKB, CLDN11, CLINT1, CLIP2, CLTB, CLTC, CLU, CNDP2, CNP, CNRIP1, CNTN1, COASY, COL4A5, COTL1, COX4I1, COX5A, COX7A2, CPLX1, CPLX2, CRIP2, CRKL, CRMP1, CRYAB, CRYM, CRYZ, CS, CSE1L, CSRP1, CSTB, CTNNA2, CTNNB1, CTNND2, CYC1, CYCS, CYFIP2, DBI, DBN1, DDAH1, DDX1, DIP2B, DLAT, DLD, DLG2, DLG4, DLST, DMXL2, DNAJA2, DNAJC11, DNAJC19, DNAJC5, DNM1, DNM1L, DNM3, DPP6, DPYSL2, DPYSL3, DPYSL4, DPYSL5, DST, DSTN, DTNA, DYNC1H1, DYNLL1, DYNLL2, ECH1, ECHS1, EEF1A2, EEF1B2, EEF2, EFHD2, EHD3, EIF4A2, EIF4H, EIF5A, ENO1, ENO2, ENOPH1, ENPP6, EPB41L1, EPB41L3, EPHB4, EPHX1, EPN1, ERMN, ESD, ESYT1, ETFA, EVL, FABP7, FAM162A, FASN, FBXO2, FGA, FGG, FH, FKBP1A, FNTA, FTH1, FTL, FXYD6, G3BP2, GABPA, GAD2, GAP43, GARS1, GDA, GDAP1, GDI1, GDI2, GFAP, GJA1, GLO1, GLUD1, GLUL, GMFB, GNA11, GNAI1, GNAI2, GNAQ, GNAZ, GNB1, GNB2, GNB5, GNG2, GNG3, GNG7, GOT1, GOT2, GPI, GPM6A, GPM6B, GPRIN1, GPX4, GRHPR, GSN, GSTM1, GSTM2, GSTP1, H1-3, H2AX, H2AZ1, HACD3, HADH, HADHA, HADHB, HAGH, HBB, HBD, HEPACAM, HINT1, HINT3, HLA-A, HNRNPA3, HNRNPH1, HNRNPH2, HNRNPH3, HNRNPK, HNRNPL, HOPX, HP, HPCAL4, HPRT1, HSBP1, HSP90AA1, HSP90AB1, HSP90B1, HSPA12A, HSPA5, HSPA8, HSPA9, HSPD1, HSPG2, HSPH1, HYOU1, ICAM5, IDH2, IDH3A, IDH3B, IDH3G, IGSF8, IMMT, INA, IPO5, IPO7, IQSEC1, IQSEC2, ITCH, ITSN1, KBTBD11, KGD4, KHSRP, KRT1, KRT10, KRT9, LAMC1, LAMP2, LAMP5, LANCL1, LDHA, LDHB, LGALS1, LHPP, LIN7A, LOC102724023, LY6H, MACROD1, MAGI1, MAOB, MAP1A, MAP1B, MAP2, MAP2K1, MAP4, MAP6, MAPK1, MAPK10, MAPK3, MAPRE1, MAPT, MARCKS, MARK2, MATR3, MBP, MDH1, MDH2, ME3, MGST3, MOG, MPV17, MT-CO1, MT-CO2, MT-ND2, MYH10, MYL6, MYO5A, NAP1L4, NAPA, NAPB, NAPG, NBEA, NCAM1, NCAM2, NCDN, NCKAP1, NDRG2, NDRG3, NDRG4, NDUFA10, NDUFA5, NDUFA7, NDUFA9, NDUFAB1, NDUFS3, NDUFS6, NDUFS8, NDUFV1, NDUFV2, NECAB1, NEDD8, NEFH, NEFM, NEGR1, NFASC, NIPSNAP1, NIPSNAP2, NME1, NME1-NME2, NNT, NONO, NPEPPS, NPM1, NPTN, NPTX1, NRCAM, NSF, NUDT4B, NUTF2, OGDH, OGFRL1, OGT, OLA1, OMG, OPALIN, ORM1, OXCT1, OXR1, P4HB, PACSIN1, PADI2, PAFAH1B1, PAFAH1B2, PAFAH1B3, PALM, PARK7, PCBP3, PCMT1, PCSK1N, PDCD6IP, PDHA1, PDIA3, PDP1, PDXK, PDXP, PEA15, PEBP1, PEX19, PFDN5, PFKL, PFKM, PFKP, PFN1, PFN2, PGD, PGK1, PGM1, PGRMC1, PHB1, PHB2, PHF24, PHYHIPL, PIN1, PIP4K2B, PIP4K2C, PITPNA, PKM, PLCB1, PLEC, PLEKHB1, PLEKHG1, PLP1, PLXNA1, PPP1R7, PPP2CA, PPP2R1A, PPP3CA, PPP3R1, PRDX2, PRDX3, PRDX5, PRDX6, PREPL, PRG4, PRKACA, PRKAR2A, PRKAR2B, PRKCB, PRKCG, PRPF19, PRPH, PRPS1, PRRT2, PSD3, PSMA2, PSMD8, PTK2B, PTPRZ1, PURA, PYGB, RAB10, RAB11FIP5, RAB14, RAB1A, RAB1B, RAB2B, RAB3A, RAB3C, RAB5C, RAB6B, RAB7A, RAC1, RAD23B, RAN, RAP1B, RAP2A, RHOA, RHOB, RIDA, RIMS1, ROCK2, RPL7, RPL9, RPLP1, RPLP2, RPS12, RPS20, RPS7, RPSA, RTN1, RTN3, RTN4, S100A1, S100A9, S100B, SCD5, SCG2, SCRN1, SDR39U1, SELENBP1, SEPTIN11, SEPTIN3, SEPTIN4, SEPTIN7, SEPTIN8, SEPTIN9, SERPINA1, SET, SFXN1, SH3BGRL, SH3BGRL2, SH3GL2, SH3GLB2, SHANK1, SHANK3, SIRPA, SIRT2, SLC17A7, SLC1A2, SLC1A3, SLC25A11, SLC25A22, SLC25A3, SLC25A4, SLC25A5, SLC3A2, SLC44A1, SLC4A10, SLC6A1, SLC6A17, SLC7A5, SLC8A2, SMIM13, SNAP25, SNAP91, SNCA, SNCB, SNCG, SNTA1, SNTB1, SNX27, SOD1, SPARCL1, SPP1, SPTAN1, SPTBN1, SPTBN2, SRI, SSBP1, ST13, STIM1, STIP1, STOM, STOML2, STX1A, STX1B, STXBP1, SUCLA2, SUCLG1, SULT4A1, SUMO3, SYN1, SYN2, SYNGAP1, SYNJ1, SYP, SYT1, SYT7, TAGLN3, TALDO1, TCEAL5, TCP1, TF, THY1, TIMM9, TKT, TLN2, TMEM14C, TNR, TOM1L2, TOMM20, TOMM40, TOMM70, TPI1, TPM3, TPM4, TPP1, TPPP, TPRG1L, TTYH3, TUBA1A, TUBA4A, TUBAL3, TUBB, TUBB2A, TUBB2B, TUBB3, TUBB4A, TUBB4B, TUFM, TWF2, TXNDC5, UBA1, UBE2N, UBQLN2, UCHL1, UCHL3, UQCRC1, UQCRC2, UQCRH, UQCRQ, USO1, VAPA, VCP, VDAC2, VDAC3, VIM, VPS26B, VSNL1, WARS1, WDR7, YWHAB, YWHAH, YWHAQ, YWHAZ

Column: mmc2.xlsx-Top_proteins-Unnamed_1
Genes (10): APPL1, ATP6V0C, GNB1, HNRNPL, MGST3, MT-ND2, NIPSNAP2, NONO, SEPTIN4, STOM

Column: mmc2.xlsx-Top_proteins-Unnamed_3
Genes (10): CAPNS1, CIRBP, ENPP6, GFAP, GPM6A, GPRIN1, KRT1, KRT10, MT-CO1, SPP1

Column: mmc2.xlsx-Top_proteins-Unnamed_5; mmc2.xlsx-Top_proteins-Unnamed_9
Genes (10): APP, CEND1, CHL1, COX4I1, ECH1, FAM162A, MAPK3, PRKACA, RAB10, RAB11FIP5

Column: mmc2.xlsx-Top_proteins-Unnamed_7
Genes (9): AK5, CIRBP, CPLX1, GPM6B, KRT1, KRT10, PRG4, SEPTIN4, SET

Column: mmc2.xlsx-Top_proteins-Unnamed_11
Genes (9): ATP6V0C, GNB1, GPM6B, MGST3, PRG4, SEPTIN4, STOM, SYP, UQCRQ
